Paper: PMC7693982
Gene lists read by software from the paper's tables and supplementary files (Rummagene). Names were converted to human gene symbols, whatever the organism studied; row order is not kept.

Column: jcm-09-03412.nxml--Marker
Caption: the currently available immune checkpoint inhibitors, and development and testing stages are presented in **Table 2**  Types of molecular targets that are currently used or have the potential of being used as therapeutic targets of immune checkpoint inhibitorsA2ARB7-H3BTLACTLA-4LAG-3PD-1TIGITTIM3VISTAVTCN1 (B7-H4/B7- S1)
Genes (6): BTLA, CD276, CTLA4, HAVCR2, TIGIT, VSIR
